Source: Rummagene, which extracts columns of genes from supplementary tables. Genes are given as human symbols even where the study used another organism, and not in the table's order.

Genes (10): ADGRB3, ANGPTL3, FGF9, GTF2I, HIPK2, ISL1, SCG2, SRPK2, TSPAN12, VEZF1
Column: oncotarget-07-0323.nxml--Gene_Symbol
Caption: analysis comparing the strong PDAC subgroup or PNETs with the weak subgroup. Out of 1**2**  Genes unique to the PNET angiogenesis gene signatureANGPTL3BAI3FGF9GTF2IHIPK2ISL1SCG2SRPK2TSPAN12VEZF1

Paper: PMC4808001
